Source: Rummagene, which extracts columns of genes from supplementary tables. Genes are given as human symbols even where the study used another organism, and not in the table's order.

Genes (643): ABCA1, ABCG1, ABHD12, ACE, ACOT13, ACP5, ADA2, ADAM10, ADAM9, ADAMDEC1, ADRB2, AGTRAP, ALDH1A1, ALOX5AP, AMD1, ANKRD22, ANKRD36B, ANPEP, ANXA11, ANXA2, ANXA5, ANXA6, AP2S1, APLP2, APMAP, APOC1, APOE, AQP9, ARF1, ARL4A, ARPC5, ARRDC3, ARRDC4, ASAH1, ATF3, ATOX1, ATP1B3, ATP5MC3, ATP6AP1, ATP6AP2, ATP6V0B, ATP6V0D1, ATP6V0D2, ATP6V1A, ATP6V1D, ATP6V1F, ATP6V1G1, ATP6V1H, B2M, B3GNT2, B3GNT5, BAG3, BCAP31, BCAS2, BCL2, BCL2A1, BEX3, BHLHE41, BIRC3, BLNK, BLVRA, BLVRB, BRD2, BRI3, BSG, BTG1, BTG2, C1QA, C1QB, C1QC, C1orf162, C2, C3, C3AR1, CALM3, CALR, CALU, CAMK2D, CANX, CAPG, CAPNS1, CCDC50, CCL13, CCL17, CCL18, CCL2, CCL3, CCL3L1, CCL4, CCL4L2, CCL8, CCNL1, CCR1, CD14, CD163, CD164, CD300A, CD36, CD44, CD52, CD59, CD63, CD68, CD69, CD81, CD83, CD84, CDKN1A, CEBPD, CERT1, CFD, CH25H, CHCHD2, CHI3L1, CHIT1, CHORDC1, CISH, CITED2, CKLF, CKS2, CLDN1, CLEC12A, CLEC2B, CLEC5A, CLEC9A, CLK1, CLTA, CLU, CMKLR1, CNBP, CNTRL, COLEC12, COPA, CORO1A, CORO1C, COX5B, COX6A1, COXFA4L3, CPM, CREG1, CSRNP1, CSTA, CSTB, CTSA, CTSB, CTSC, CTSD, CTSK, CTSL, CTSS, CTSZ, CX3CR1, CXCL10, CXCL2, CXCL8, CXCR4, CYB561A3, CYB5A, CYBB, CYFIP1, CYP27A1, CYSTM1, CYTIP, DAB2, DBI, DCAF7, DCXR, DDIT3, DDX3X, DDX5, DDX60, DMXL2, DNAJA1, DNAJA4, DNAJB1, DNAJB4, DNAJB6, DNASE2, DNPH1, DOCK4, DSE, DUSP1, DUSP2, DUSP5, DUSP6, DYNLT1, EEF1B2, EGR1, EGR2, EGR3, EIF2AK2, EIF4A2, EIF4A3, EIF4E, EIF4EBP1, EIF5, ELMO1, ELOB, EMP1, ENG, ENO1, ENPP2, EPB41L2, EPHX1, ERBIN, ETV5, FABP5, FBP1, FCER1A, FCGBP, FCGR2A, FCGR2C, FCGR3A, FCGRT, FCN1, FERMT3, FGL2, FGR, FILIP1L, FLNA, FNIP2, FOLR2, FOS, FOSB, FOXN2, FOXN3, FPR3, FTH1, FTL, FUCA1, FZD1, G0S2, GAA, GADD45B, GAPT, GBP2, GCHFR, GDF15, GLB1, GLIPR2, GLMP, GLS, GLUL, GM2A, GNPDA1, GNPTAB, GNPTG, GNS, GPNMB, GPR183, GPR34, GPRIN3, GPX4, GRINA, GRN, GSTO1, GSTP1, GUSB, GYPC, H2BC5, H3-3B, H4C3, HBEGF, HCAR2, HCAR3, HDAC9, HERC5, HERPUD1, HEXA, HEXB, HK3, HLA-A, HLA-DOA, HLA-DPA1, HLA-DPB1, HLA-DQA2, HLA-DRA, HLA-DRB5, HM13, HMGB2, HMOX1, HNRNPD, HNRNPDL, HNRNPU, HPGDS, HSD17B4, HSP90AA1, HSP90AB1, HSP90B1, HSPA1A, HSPA1B, HSPA6, HSPA8, HSPB1, HSPD1, HSPE1, HSPH1, HTRA1, HTRA4, ID2, ID3, IDH1, IER2, IER3, IER5, IFI27, IFI6, IFIH1, IFIT1, IFIT3, IFITM3, IFNAR1, IFNGR1, IFRD1, IGF2R, IGSF6, IL13RA1, IL1A, IL1B, IL4I1, IL7R, INPP5D, IQGAP2, ISG15, ITGA4, ITGAX, JMJD1C, JUN, JUNB, JUND, KBTBD8, KCNAB2, KCTD12, KLF10, KLF2, KLF4, KLF6, LACTB, LAMP1, LAMP2, LAP3, LAPTM4A, LAT2, LGALS1, LGALS2, LGALS3, LGMN, LIPA, LMNA, LPAR6, LPCAT2, LPGAT1, LPL, LRPAP1, LTA4H, LTC4S, LY6E, LY96, LYSET, LYZ, M6PR, MAFB, MARCO, MBD4, MCEMP1, MCFD2, MCL1, MDH1, MEF2A, MEF2C, MGAT1, MGAT4A, MGLL, MGST1, MGST3, MID1IP1, MMP14, MMP9, MNDA, MPP1, MR1, MRC1, MRPL18, MS4A4A, MT-CO2, MT-ND4, MT-ND5, MX1, MYADM, MYC, MYDGF, MYLIP, MYO9B, NAMPT, NCEH1, NCF2, NDUFA1, NDUFB9, NEDD9, NFIL3, NFKBIA, NFKBIZ, NINJ1, NLRP3, NOP10, NPC1, NPL, NR1H3, NR4A1, NR4A2, NR4A3, NRP1, NRP2, NUCB1, NUPR1, OAS1, OAS2, OAS3, OAZ1, OFD1, OGFRL1, OLFML3, OLR1, OSCAR, OTUD1, P2RY12, P2RY13, P3H2, P4HB, PAK1, PCBD1, PCF11, PDE4B, PDIA6, PDK4, PDP1, PDXK, PELI1, PGD, PHACTR1, PHLDA1, PIK3AP1, PIK3R1, PKM, PLA2G7, PLAC8, PLAUR, PLBD1, PLBD2, PLCB2, PLD3, PLD4, PLEK, PLIN2, PLK2, PLPP3, PLTP, PMAIP1, PMP22, PNRC1, POLR1F, POLR2L, POR, POU2F2, PPARG, PPDPF, PPP1R10, PPP1R15A, PPP1R15B, PRDM1, PRDX1, PRDX4, PREX1, PRMT2, PRNP, PSAP, PSMA3, PSMA7, PTAFR, PTGER4, PTGS1, PTGS2, RAB13, RAB20, RAB42, RALA, RAP2B, RASSF4, RBBP6, RBM39, RBMS1, REL, RGL1, RGS1, RGS10, RGS16, RGS2, RHOB, RHOC, RIPK2, RMDN3, RNASE1, RNF13, RNF130, RNF149, RNF181, RNH1, RPL22L1, RPN2, RPS6KA3, RRAGD, RSAD2, RTN1, RTN3, RUNX1, S100A10, S100A11, S100A4, S100A8, S100A9, SAP30, SCARB2, SCCPDH, SCD, SCPEP1, SDC4, SDCBP, SDHB, SELENOP, SEPHS2, SERF2, SERPINB9, SERPING1, SESN1, SFPQ, SGK1, SGTB, SH3BGRL3, SH3KBP1, SIGLEC1, SKAP2, SKIL, SLAMF7, SLAMF8, SLC2A3, SLC31A2, SLC38A6, SLC40A1, SLC43A3, SLC7A8, SMPDL3A, SNAI1, SOAT1, SOCS6, SORL1, SOX4, SPARC, SPP1, SQOR, SQSTM1, SRP14, SRSF2, SRSF3, SRSF7, STAB1, STK17A, STK17B, STK38L, SUSD3, SVBP, SYNGR2, TAF7, TAGAP, TALDO1, TAPBP, TASL, TBC1D2, TCN2, TDP2, TFRC, TGM2, THBD, THBS1, TIMP1, TIMP2, TIPARP, TKT, TLR1, TLR2, TLR3, TM6SF1, TM9SF2, TMBIM6, TMED10, TMEM138, TMEM176A, TMEM176B, TMEM205, TMEM208, TMEM37, TMEM50A, TNF, TNFAIP2, TNFAIP3, TNFRSF14, TNFSF18, TNS3, TPP1, TPST2, TRA2A, TRA2B, TRIB1, TSC22D3, TSPAN3, TSPAN4, TTYH3, TUBA1A, TXN, TXNRD1, UBB, UBC, UBE2D1, UGP2, UQCR10, UQCRB, UQCRC1, UQCRFS1, UQCRQ, USP53, VAT1, VCAN, VCP, VIM, VSIR, WSB1, YWHAH, ZBTB10, ZEB2, ZFAND2A, ZFP36, ZFP36L1, ZFP36L2, ZNF706
Column: Supplementary_Data2.xlsx-P21120201_clusterMacrophages1_d-Table_SI_Differential_gene_expression_levels_of_macrophage_clusters

Genes (611): A2M, ABHD5, ABI3, ACP5, ACSL1, ACTB, ACTR2, ADAM10, ADAM28, ADAP2, ADGRE5, ADORA3, AGTRAP, AIF1, ALAS1, ALDH1A1, ALDH2, ALOX5AP, ANKRD22, ANPEP, ANXA1, ANXA11, ANXA2, ANXA4, ANXA5, AOAH, AP1B1, AP1S2, APBB1IP, APLP2, APOC1, APOE, APPL1, AQP9, ARHGAP10, ARHGAP15, ARHGAP4, ARHGAP9, ARHGDIB, ARID5B, ARL4A, ARL6IP5, ARRDC4, ASAH1, ATOX1, ATP13A3, ATP6AP1, ATP6V0B, ATP6V0D1, ATP6V0D2, ATP6V1E1, ATP6V1F, ATRX, AXL, B3GNT5, BAG3, BAZ2B, BCAP31, BCL2, BCL2A1, BLNK, BLOC1S2, BMP2K, BRI3, BSG, BST2, BTG1, BTG2, C1QA, C1QC, C1orf122, C1orf162, C3, C3AR1, C5AR1, CA2, CALM3, CAMK1D, CAPG, CAPZB, CCL13, CCL17, CCL2, CCL20, CCL23, CCL3, CCL3L1, CCL4, CCL4L2, CCND2, CCR2, CCRL2, CD14, CD163, CD164, CD1C, CD302, CD36, CD4, CD44, CD52, CD55, CD63, CD68, CD69, CD74, CD83, CD86, CD9, CD93, CDA, CDC50A, CEBPB, CEBPD, CFD, CHCHD10, CHI3L1, CHIT1, CIITA, CKLF, CLDN1, CLEC10A, CLEC12A, CLEC4E, CLEC5A, CLEC7A, CLIP4, CORO1A, COTL1, COXFA4L3, CPED1, CPM, CPVL, CSF1, CSF1R, CSF2RA, CST3, CSTB, CTSB, CTSC, CTSD, CTSK, CTSL, CTSS, CTTNBP2NL, CX3CR1, CXCL10, CXCL16, CXCL8, CXCR4, CXXC5, CYB5A, CYP27A1, CYRIB, CYSTM1, DBI, DCK, DCSTAMP, DCXR, DDIT4, DDX5, DENND4C, DNAJB1, DNASE2, DNMT1, DOCK10, DOCK4, DSE, EGR1, EGR2, EIF2AK2, ELF1, ELMO1, ELOB, EMB, EMP1, EMP3, ENPP2, ENPP4, ENTPD1, EPB41L2, EPSTI1, ETS2, ETV5, F13A1, FABP5, FADS1, FAIM, FBP1, FCER1A, FCGBP, FCGR2A, FCGR2C, FCGR3A, FCMR, FCN1, FGL2, FGR, FILIP1L, FKBP5, FLNA, FNIP2, FOLR2, FOS, FOXN3, FPR1, FPR3, FRMD4B, FTH1, FTL, FUCA1, FYB1, GADD45A, GAL3ST4, GAPT, GAS6, GBP1, GBP2, GBP4, GCHFR, GDF15, GGTA1, GIMAP4, GIMAP6, GIMAP7, GIMAP8, GIT2, GLIPR1, GLIPR2, GLRX, GM2A, GNAI2, GNAQ, GPCPD1, GPNMB, GPR183, GPR34, GPR65, GPRIN3, GPX4, GRINA, GRN, GSTO1, HACD4, HCLS1, HERPUD1, HEXB, HIF1A, HK3, HLA-A, HLA-DMA, HLA-DMB, HLA-DOA, HLA-DPA1, HLA-DPB1, HLA-DQA1, HLA-DQB1, HLA-DRA, HLA-DRB1, HLA-DRB5, HMGB2, HMOX1, HNRNPA3, HNRNPD, HOOK3, HPGDS, HSD11B1, HSD17B4, HSP90AA1, HSP90AB1, HSPA1A, HSPA1B, HSPA6, HSPH1, HTRA1, HTRA4, ID2, IER2, IER3, IER5, IFI16, IFI27, IFI35, IFI44, IFI44L, IFIT1, IFIT2, IFIT3, IFITM2, IFITM3, IFNGR1, IGF2R, IL13RA1, IL18, IL1B, IL1RN, IL2RG, IL3RA, INHBA, INPP5D, ISG15, ITGA4, ITGAX, ITM2B, ITPR2, JAK2, JAML, JAZF1, JMJD1C, JUN, JUNB, KBTBD8, KCTD12, KLF10, KLF6, KMT2E, KYNU, LAMP1, LAMP2, LAT2, LGALS3, LGMN, LIPA, LMO2, LPAR5, LPAR6, LPCAT2, LPGAT1, LPL, LRPAP1, LRRC8C, LST1, LTA4H, LTC4S, LY86, LYZ, MAF, MAFB, MAP1LC3B, MARCKS, MARCO, MBNL1, MCEMP1, MCL1, MCRIP2, MDH1, MEF2A, MEF2C, MGAT4A, MGLL, MGST1, MGST3, MITF, MMP9, MNDA, MPEG1, MRAS, MS4A6A, MT-CO1, MT-CO2, MT-CYB, MT-ND1, MT-ND2, MT-ND4, MT-ND4L, MT1G, MX1, MX2, MYCBP2, NAGK, NAP1L1, NASP, NCEH1, NCF2, NCF4, NDRG2, NDUFB6, NDUFB9, NFKBIA, NFKBIZ, NIBAN1, NLRP3, NME3, NOP10, NR1H3, NR4A1, NR4A2, NUCKS1, NUDT16, NUDT3, NUPR1, OAS2, OFD1, OGFRL1, OLFML2B, OLFML3, OPTN, OSBPL8, OSCAR, OSM, OTUD1, OTULINL, P2RY12, P2RY13, P2RY14, P2RY6, P3H2, PABPC4, PAK1, PARP14, PARP9, PCOLCE2, PDK4, PEA15, PGD, PHLDA3, PICALM, PIK3C2A, PIK3R1, PIM1, PKIB, PLAAT3, PLAAT4, PLAU, PLAUR, PLCB2, PLD4, PLEK2, PLIN2, PLPP3, PLSCR1, PMP22, PNRC1, POLR1F, POU2F2, PPA1, PPARG, PPDPF, PPIB, PPP1R15A, PRDM1, PRDX1, PRMT2, PRPF38B, PSAP, PSMA7, PSMB9, PTGS1, PTGS2, PTPRC, PYCARD, QKI, RAB13, RAB31, RAB32, RAC1, RAC2, RASGEF1B, RASSF4, RB1, RESF1, RETN, RGCC, RGS1, RGS10, RGS18, RGS19, RGS2, RHOG, RMDN3, RNASE6, RNASET2, RNF213, RPL14, RPS27L, RPS8, RTN1, RTN3, S100A10, S100A11, S100A4, S100A6, S100A8, S100A9, S100B, SAMD9, SAMD9L, SAMSN1, SAP30, SCD, SCPEP1, SDC2, SDC4, SDCBP, SELENOP, SEMA3C, SEPHS2, SERPINA1, SERPINB9, SERPINE1, SERPINF1, SERPING1, SESN1, SESN3, SGK1, SH3BGRL3, SH3BP5, SH3KBP1, SIRPB1, SKIL, SLAMF7, SLC11A1, SLC29A3, SLC31A2, SLC3A2, SLC40A1, SLC44A2, SLC4A7, SLC8A1, SLCO2B1, SMPDL3A, SNX10, SNX6, SOAT1, SOD2, SORL1, SP100, SPARC, SPECC1, SPINT2, SPN, SPP1, SPRED1, SQOR, SRGN, SRSF3, SRSF7, ST6GAL1, STAB1, STAT1, STK17B, STK38L, STMN1, SUCNR1, SUSD3, SVBP, SWAP70, TAGAP, TAGLN2, TALDO1, TASL, TBC1D2, TBXAS1, TCF4, TCF7L2, TET2, TFRC, TGFBI, TGFBR1, THBD, TIMM8B, TIMP1, TIMP3, TKT, TLR1, TLR2, TLR7, TM6SF1, TMBIM1, TMED5, TMEM176A, TMEM176B, TMEM38B, TMIGD3, TMT1A, TNF, TNFAIP3, TNFSF10, TNFSF13B, TNFSF14, TNRC6B, TRA2B, TRIB1, TRPS1, TSPAN4, TUBA1A, TXN, TXNRD1, TYMP, UBC, UGCG, UPP1, UQCRB, USP53, VASH1, VAT1, VIM, VPS13C, VSIG4, VSIR, WAPL, WARS1, WIPF1, XAF1, YBX1, YWHAH, ZFAND2A, ZFP36, ZFP36L1, ZFP36L2, ZNF706
Column: Supplementary_Data2.xlsx-P21120201_clusterMacrophages2_d-gene_id

Genes (684): A2M, ABCA1, ABHD12, ACE, ACOT13, ACP2, ACP5, ACTB, ADAM28, ADAM9, ADAMDEC1, ADM, AIF1, ALDH1A1, ALDH2, ALOX5, ALOX5AP, AMDHD2, ANKRD12, ANKRD22, ANKRD44, ANXA6, AP2A2, APBB1IP, APEX1, APLP2, APOC1, APOE, ARHGAP15, ARHGAP9, ARHGDIB, ARL4A, ARL4C, ARPC2, ASAH1, ASAP1, ATF3, ATOX1, ATP2A2, ATP5MC2, ATP6AP1, ATP6V0B, ATP6V0D1, ATP6V0D2, ATP6V1A, ATP6V1B2, ATP6V1C1, ATP6V1F, B3GNT2, B3GNT5, BAG3, BEX3, BHLHE41, BLVRB, BRI3, BRK1, BROX, BTG1, BTG2, C1QC, C1S, C1orf162, C2, C3, C3AR1, C5AR1, CALM3, CALR, CALU, CAMK1D, CAPG, CBR1, CCL13, CCL17, CCL18, CCL2, CCL3, CCL3L1, CCL4, CCL4L2, CCL8, CCNL1, CCR1, CCR2, CD163, CD1C, CD1D, CD52, CD58, CD59, CD63, CD68, CD69, CD74, CD81, CD83, CD84, CD93, CDKN1A, CDS2, CEBPA, CERT1, CFD, CHIT1, CHST11, CITED2, CKLF, CLDN1, CLEC10A, CLEC12A, CLEC5A, CLEC7A, CLIC2, CLNS1A, CLTC, CMKLR1, CMPK2, CMTM3, CNTRL, COLEC12, COMMD6, CORO1A, CORO1C, COTL1, CPED1, CPM, CR1, CREB5, CREG1, CSF1, CSF1R, CST3, CST7, CSTB, CTSA, CTSB, CTSC, CTSD, CTSK, CTSL, CTSS, CTSZ, CX3CR1, CXCL1, CXCL10, CXCL3, CXCL8, CXCR4, CYB561A3, CYBB, CYFIP1, CYP27A1, CYRIB, CYSTM1, CYTIP, DAB2, DCAF7, DCXR, DDIT4, DDX5, DENND2D, DNAJB1, DNAJB4, DNASE2, DNPH1, DOCK10, DOCK8, DPP4, DSE, DUSP1, DUSP3, DUSP6, EDNRB, EEF1A1, EEF1B2, EEF1D, EGR1, EGR2, EIF3F, EIF3H, EIF3K, EIF4A2, ELL2, EMB, EMP1, ENPP2, EPAS1, EPHX1, ERRFI1, EVI2B, EVL, FABP3, FABP5, FBP1, FCER1A, FCGBP, FCGR1A, FCGR2A, FCGR2B, FCGR2C, FCGR3A, FCHO2, FCN1, FGL2, FILIP1L, FKBP5, FMNL3, FN1, FNIP2, FOLR2, FOS, FOSB, FOXN2, FPR1, FTH1, FTL, FUCA1, FXYD5, GADD45B, GAPT, GBP4, GCHFR, GCLM, GDF15, GIMAP4, GLIPR1, GLMP, GLUL, GM2A, GNPDA1, GNPTAB, GNS, GPNMB, GPR34, GPSM3, GPX3, GRINA, GRN, GSTO1, H2AJ, HACD4, HAGHL, HAMP, HAVCR2, HCAR2, HCAR3, HCK, HCLS1, HCST, HEBP1, HERC5, HERPUD1, HEXA, HEXB, HLA-A, HLA-DMA, HLA-DOA, HLA-DPA1, HLA-DPB1, HLA-DQA1, HLA-DQA2, HLA-DRA, HLA-DRB1, HLA-DRB5, HMGB2, HMOX1, HNRNPA1, HNRNPA2B1, HPGDS, HS3ST2, HSD17B14, HSP90AA1, HSP90AB1, HSP90B1, HSPA1A, HSPA1B, HSPA6, HSPB1, HSPD1, HSPE1, HSPH1, HTRA1, HTRA4, ID2, ID3, IDH1, IER2, IER3, IER5, IFI27, IFI35, IFI6, IFIH1, IFIT1, IFIT2, IFIT3, IFITM3, IFNGR1, IFNGR2, IGF2R, IGSF6, IL13RA1, IL17RA, IL1B, IL2RA, IL7R, INPP5D, IQGAP2, ISG15, ITGA4, ITGAX, IVNS1ABP, JAML, JAZF1, JMJD1C, JUN, JUNB, KCNAB2, KCNJ5, KCNMA1, KIAA0930, KLF10, KLF2, KLF4, KLF6, KLF9, LAMP1, LAMP2, LAP3, LAT2, LCP1, LCP2, LGALS1, LGALS3, LGALS3BP, LGALS9, LGMN, LHFPL2, LILRA2, LILRB1, LILRB5, LIMD2, LIPA, LPAR6, LPCAT2, LPGAT1, LRPAP1, LSP1, LST1, LTC4S, LY6E, LY96, LYST, LYZ, M6PR, MAF, MAPK13, MARCKS, MBNL1, MCEMP1, MCOLN1, ME1, MEF2A, MEF2C, METRNL, MFSD1, MGAT1, MGLL, MIF4GD, MIS18BP1, MMD, MMP14, MMP2, MNDA, MPP1, MRC1, MS4A4A, MS4A6A, MSR1, MT2A, MX1, MX2, MYC, MYO5A, MYO9B, NAGK, NCEH1, NDRG2, NFKBIA, NFKBIZ, NINJ1, NLN, NOP10, NOP53, NPC1, NPL, NQO1, NR4A1, NR4A2, NRP2, NTAN1, NUDT3, NUP214, NUPR1, OAS1, OAS2, OASL, OGFRL1, OLFML2B, OLFML3, OLR1, OSM, OTUD1, P2RY12, P2RY13, P3H2, P4HB, PABPC1, PAK1, PEA15, PI4K2A, PICALM, PITHD1, PKIB, PLA2G7, PLAC8, PLAU, PLAUR, PLBD2, PLCB2, PLD3, PLD4, PLEK2, PLEKHM2, PLIN2, PLK2, PLP2, PLPP3, PLTP, PLXDC2, PLXND1, PMAIP1, PMP22, PNRC1, POLR1D, POLR1F, POR, POU2F2, PPA1, PPDPF, PPP1R15A, PRDX1, PRPF38B, PSAP, PSMA3, PTGER4, PTGS1, PTGS2, PTMA, PTPRC, PTPRE, PYCARD, RAB1A, RAB20, RAB42, RAC2, RACK1, RAP2B, RBM39, RBMS1, RBP1, RCAN1, REL, RETN, RGL1, RGS1, RGS10, RGS18, RGS19, RGS2, RHOB, RHOC, RHOG, RIT1, RMDN3, RNASE1, RNASE6, RNF13, RNF149, RNF166, RNF213, RPL10, RPL10A, RPL11, RPL13, RPL13A, RPL14, RPL15, RPL18, RPL18A, RPL21, RPL22, RPL23, RPL23A, RPL24, RPL26, RPL27, RPL29, RPL3, RPL30, RPL31, RPL32, RPL34, RPL35A, RPL37, RPL37A, RPL39, RPL4, RPL41, RPL5, RPL6, RPL7, RPL7A, RPL8, RPL9, RPLP0, RPLP1, RPLP2, RPS11, RPS12, RPS13, RPS14, RPS15, RPS15A, RPS16, RPS18, RPS19, RPS2, RPS20, RPS21, RPS23, RPS24, RPS25, RPS27, RPS27A, RPS28, RPS29, RPS3, RPS3A, RPS5, RPS6, RPS6KA3, RPS7, RPS8, RPS9, RPSA, RRAGD, RSAD2, RSL1D1, RTN1, RUNX1, S100A10, S100A4, S100A6, S100A8, SAMD9L, SAP30, SAT1, SCARB2, SCCPDH, SCD, SCPEP1, SDC3, SDCBP, SDCCAG8, SDS, SELENOP, SEPHS2, SERPINA1, SERPINB9, SESN1, SGK1, SGPL1, SGTB, SH3KBP1, SIGLEC1, SKIL, SLA, SLC15A3, SLC18B1, SLC25A6, SLC29A1, SLC31A1, SLC35F6, SLC36A1, SLC38A6, SLC38A7, SLC40A1, SLC48A1, SLC67A1, SLC6A6, SLC7A8, SLC8A1, SLCO2B1, SMAP2, SMIM3, SMPDL3A, SMS, SNX1, SNX2, SOAT1, SORL1, SOX4, SPP1, SQSTM1, SRGN, SRSF3, SRSF7, ST6GAL1, STAT1, STING1, STK17B, STK38L, STOM, SUCNR1, SVBP, TAF7, TALDO1, TASL, TBC1D2, TCEAL9, TCN2, TDP2, TGFBI, TGM2, THBD, TIMP2, TLR1, TLR2, TLR7, TM6SF1, TMEM109, TMEM134, TMEM138, TMEM140, TMEM14C, TMEM176A, TMEM176B, TMEM37, TMSB4X, TNF, TNFAIP2, TNFAIP3, TNS1, TNS3, TPP1, TPT1, TRA2B, TSC22D3, TSPAN4, TTYH3, TUBA1A, TUBA1C, TXN, TXNIP, TXNRD1, UBA52, UBC, UCP2, USP53, VASH1, VASP, VAT1, VCAN, VSIG4, VSIR, VWA5A, WBP2, YWHAH, ZFAND2A, ZFAND5, ZFP36L2, ZFYVE16, ZYX
Column: Supplementary_Data2.xlsx-P21120201_clusterMacrophages3_d-gene_id

Genes (506): ABCA1, ABCC4, ABI3, ACE, ACP5, ACSL1, ACTB, ACTR2, ACTR3, ADA2, ADD1, ADM, AIF1, ALAS1, ALDH1A1, ALOX5, ALOX5AP, APAF1, APBB1IP, APLP2, APOC1, APOE, APOL4, APPL1, AQP9, ARHGAP9, ARHGDIB, ARL4A, ARL6IP5, ARPC2, ARPC5L, ARRDC3, ASAH1, ATF3, ATOX1, AXL, BAG3, BAZ2B, BCL2A1, BIN2, BLNK, BLVRB, BRI3, BRK1, BROX, C1QC, C1orf162, C3, C3AR1, C5AR1, CA2, CAMK1D, CAP1, CAPZA2, CAPZB, CCL13, CCL17, CCL18, CCL2, CCL3, CCL3L1, CCL4, CCL4L2, CCL8, CCND2, CCNL1, CCR2, CCRL2, CD163, CD1C, CD1E, CD36, CD52, CD58, CD68, CD74, CD83, CD86, CD93, CDC123, CDC50A, CDKN1A, CFD, CFL1, CH25H, CHI3L1, CHIT1, CIB1, CISH, CKLF, CLDN1, CLEC10A, CLEC4F, CLEC5A, CLIC1, CLK1, CLNS1A, CMTM3, COLEC12, COMMD6, COPS3, CORO1A, CORO1B, COTL1, COXFA4L3, CPEB4, CPED1, CPM, CPVL, CREG1, CSF1, CSF1R, CSF2RA, CST3, CSTB, CTNND1, CTSA, CTSB, CTSD, CTSK, CTSL, CTSS, CTSZ, CX3CR1, CXCL10, CXCL16, CXCL2, CXCL3, CXCL8, CYP27A1, CYRIB, CYSTM1, DBNL, DCK, DDIT3, DDIT4, DHRS7, DMXL2, DNAJA1, DNAJA4, DNAJB1, DNAJB4, DNASE2, DNMT1, DPEP2, DUSP1, DUSP2, EGR1, EGR2, EID1, ELOVL1, EMP1, ENPP2, EPHX1, ERCC1, ETS2, ETV5, F13A1, FABP5, FBP1, FCER1A, FCGBP, FCGR2A, FCHO2, FCN1, FFAR4, FGL2, FGR, FIBP, FILIP1L, FLOT1, FLOT2, FMNL3, FNDC3B, FNIP2, FOLR2, FOS, FOSB, FPR1, FTH1, FTL, FUCA1, G0S2, GADD45A, GADD45B, GADD45G, GAPDH, GAPT, GASK1B, GBP1, GCHFR, GDF15, GDI2, GIMAP4, GIMAP7, GLIPR1, GLMP, GLUL, GM2A, GNAI2, GPCPD1, GPNMB, GPR183, GPR34, GPRIN3, GPX4, GRINA, GSN, GSTO1, H1-10, H2AZ1, H2AZ2, HACD4, HBEGF, HCAR2, HCAR3, HEBP2, HERPUD1, HEXB, HK3, HLA-A, HLA-DMA, HLA-DMB, HLA-DOA, HLA-DPA1, HLA-DPB1, HLA-DQA1, HLA-DQB1, HLA-DRA, HLA-DRB1, HLA-DRB5, HMGN3, HMOX1, HPGDS, HSD17B11, HSP90AA1, HSP90AB1, HSPA1A, HSPA1B, HSPA6, HSPB1, HSPD1, HSPE1, HSPH1, HTRA1, HTRA4, ICAM1, ICAM3, IDH1, IER2, IER3, IER5, IFI6, IFIT1, IFIT2, IFIT3, IFNGR1, IFRD1, IL13RA1, IL1B, IL1RN, IL4I1, IL7R, IRF1, ISG15, ITGA4, ITGAX, ITM2B, JAML, JAZF1, JUN, JUND, KCNMA1, KLF2, KLF4, KLF6, LAMP1, LAMP2, LAT2, LCP2, LGALS2, LGALS3, LGMN, LIPA, LMO2, LPAR5, LPAR6, LPCAT2, LPL, LPXN, LRPAP1, LRRC8C, LSP1, LST1, LTA4H, LTB, LTC4S, LY86, LYZ, MAFB, MARCO, MBNL1, MCEMP1, MDM2, MEF2C, MGAT1, MGLL, MILR1, MMP9, MNDA, MRC1, MRPL58, MS4A4A, MS4A6A, MSR1, MT-CO2, MT-ND4, MT2A, MYL12A, NAMPT, NDRG2, NEU1, NFKBIA, NFKBIZ, NOP10, NPL, NR1H3, NR4A1, NR4A2, NUCKS1, NUDT3, NUPR1, OGFRL1, OLFML3, OTUD1, OTULINL, P2RY12, P2RY13, P2RY6, PAK1, PDK4, PEA15, PFN1, PHACTR1, PHLDA1, PICALM, PKIB, PLA2G7, PLAAT3, PLAAT4, PLAUR, PLD3, PLD4, PLEK, PLEK2, PLIN2, PLIN3, PLK2, PLP2, PLPP3, PLTP, PLXDC2, PLXND1, PMAIP1, POLR1F, POR, PPA1, PPARG, PPDPF, PPIB, PPP1R15A, PPP1R15B, PSAP, PTAFR, PTGER4, PTGS1, PTPRC, PTTG1IP, PYCARD, RAB14, RAB31, RAB32, RAC1, RAP2B, RASGEF1B, RB1, RGCC, RGS10, RGS18, RGS19, RGS2, RHOA, RHOB, RHOC, RHOG, RIPK2, RMDN3, RNASE1, RNASE6, RNASET2, RNF167, RPS27L, RSAD2, RTF2, RTN1, S100A4, S100A8, S100A9, S100B, SAMHD1, SAT1, SCD, SDC2, SDC4, SDCBP, SDS, SELENOP, SELENOW, SEMA4D, SERPINF1, SERPING1, SGK1, SIGLEC1, SKIL, SLAMF7, SLC11A1, SLC15A3, SLC1A3, SLC1A5, SLC3A2, SLC4A7, SLC8A1, SMAD5, SMPDL3A, SMU1, SNX17, SNX7, SOAT1, SOD2, SORL1, SPARC, SPI1, SPINT2, SPP1, SQSTM1, SRSF7, ST6GAL1, STAT1, STK17A, STMN1, SUMO2, SYK, TBC1D2, TBXAS1, TFRC, TGFBR1, TGFBR2, TGM2, THBS1, TIMP1, TIMP2, TIPARP, TIPE2, TKT, TLR7, TM6SF1, TMEM14C, TMEM51, TMSB4X, TNF, TNFAIP2, TNFAIP3, TPP1, TRA2B, TRIB1, TRPM4, TSPAN4, TTC1, TTYH3, TUBA1B, TUBA1C, TUBB4B, TWF2, TXN, TXNRD1, UBAC1, UBB, UBC, UGCG, UQCC3, VASH1, VAT1, VCAN, VSIR, WAPL, WARS1, XRCC5, YWHAB, YWHAH, ZFAND2A, ZFAND5, ZFP36, ZFP36L2, ZNF580, ZNF618, ZNF791
Column: Supplementary_Data2.xlsx-P21120201_clusterMacrophages4_d-gene_id

Genes (408): A2M, ABCA1, ABCA6, ABI1, ACOT13, ACSL1, ACTB, ADAM28, ADAM9, ADAP2, ADM, ADORA3, AKR1B1, ALOX5AP, ANKH, ANTXR2, ANXA1, ANXA2, AP1B1, AP1S2, AP2A2, APOE, APPL1, APRT, AQP9, AREG, ARHGAP18, ARL4A, ARL4C, ARRDC2, ARRDC3, ASPH, ATF3, ATP2B1, BAG3, BASP1, BCAS2, BCL2A1, BHLHE41, BLOC1S2, BMP2K, BRI3, C1QA, C1QB, C1QC, C3, C3AR1, C6orf62, CAPG, CAPZB, CCDC170, CCL13, CCL17, CCL18, CCL20, CCL3, CCL3L1, CCL4, CCL4L2, CCR2, CCT5, CD14, CD163, CD163L1, CD209, CD302, CD52, CD55, CD69, CD74, CD81, CD83, CD84, CDKN1A, CEBPD, CH25H, CHI3L1, CHIT1, CKLF, CLDN1, CLEC10A, CLEC12A, CLEC5A, CLK1, CMKLR1, CORO1C, COTL1, COX5A, COXFA4L3, CPED1, CPM, CREBL2, CSF1, CSF1R, CSTA, CSTB, CTSC, CTSL, CXCL10, CXCL12, CXCL2, CXCL8, CYCS, CYP27A1, CYTIP, DAB2, DCXR, DDIT3, DDIT4, DNAJA1, DNAJB1, DOCK1, DRAM2, DUSP1, DUSP2, EBI3, EGR1, EGR2, ELOB, ELOC, EMP1, EMP3, ENG, ENO1, ENPP2, EPHB2, EPSTI1, EVA1B, F13A1, FABP5, FBP1, FCER1A, FCGR2A, FCGR3A, FCGRT, FCHO2, FCHSD2, FCN1, FGR, FLNA, FOLR2, FOSB, FPR1, FPR3, FTH1, FTL, FYB1, G0S2, GAA, GADD45B, GAL3ST4, GAPT, GBP1, GCHFR, GCNT1, GDF15, GGTA1, GIMAP2, GIMAP4, GIMAP8, GLIPR2, GLRX, GM2A, GNPTAB, GPAT3, GPNMB, GPR155, GPR34, GYPC, HBEGF, HCAR2, HCAR3, HCLS1, HCST, HGF, HLA-DMA, HLA-DMB, HLA-DOA, HLA-DPA1, HLA-DPB1, HLA-DQA1, HLA-DQA2, HLA-DQB1, HLA-DRA, HLA-DRB1, HLA-DRB5, HLA-E, HMOX1, HSP90AA1, HSP90AB1, HSPA1A, HSPA1B, HSPA8, HSPD1, HSPE1, HSPH1, HTRA4, ID3, IDH1, IER2, IER3, IER5, IFI16, IFI27, IFI44L, IFI6, IFIT1, IFIT2, IFITM2, IGF1, IGFBP4, IGSF21, IL17RA, IL1B, IL1RN, IL2RA, ISCU, ITGAV, ITM2B, ITPR2, ITSN1, JUN, KIAA0930, KLF10, KLF4, KLF6, LACC1, LAPTM4A, LDHA, LGALS3, LGMN, LMBRD1, LPAR6, LPL, LSP1, LTA4H, LTC4S, LY86, LYZ, MAF, MAFB, MAPK1IP1L, MARCKS, MARCO, MCEMP1, ME1, MEF2C, MERTK, MGST1, MMP14, MNDA, MPEG1, MRC1, MRPL18, MS4A4A, MS4A6A, MS4A7, MSR1, MYADM, NCF2, NCKAP1L, NDUFA2, NDUFB9, NFKBIA, NFKBIZ, NOP10, NR4A1, NR4A2, NR4A3, NRP1, NUPR1, OGFRL1, OLFML2B, OTUD1, OTULINL, P2RY13, PDGFC, PDK4, PHACTR1, PHLDA1, PILRA, PIM1, PKM, PLAC8, PLAUR, PLD3, PLD4, PLEK, PLIN2, PLK2, PLTP, PMP22, POLR1F, PPA1, PPARG, PPDPF, PPP1R15A, PPP4R3B, PRKCD, PRNP, PSMA7, PTGS2, RAB1A, RAC2, RAN, RASD1, RB1, RETN, RGCC, RGS16, RHOC, RNASE1, RNASE6, RPL10A, RPL35A, RPL39, RPRD2, RPS18, S100A10, S100A11, S100A4, S100A6, S100A8, S100A9, S100B, SAMSN1, SCARB2, SCD, SDCCAG8, SEC61B, SELENOP, SELPLG, SERPINA1, SESN1, SESN3, SGK1, SH3BGRL3, SIGLEC1, SIRPB1, SLAMF7, SLAMF8, SLC11A1, SLC1A3, SLC40A1, SLC4A7, SLCO2B1, SNRPF, SNX10, SNX6, SNX9, SOD2, SOX4, SPARC, SPN, SPRED1, SQOR, SRSF7, ST8SIA4, STAB1, SWAP70, SYNGR2, TAF9, TAGAP, TALDO1, TBXAS1, TFEC, TFRC, TIMM17A, TIMM8B, TIMP1, TLR7, TMA7, TMEM138, TMEM176A, TMEM176B, TMEM37, TMSB10, TNF, TNFAIP2, TNFAIP3, TNFRSF11A, TNFRSF1A, TNFSF13B, TPCN1, TPI1, TRA2B, TRAM1, TRIB1, TSPAN15, TSPO, TUBA1B, TUBB4B, TXN, TXNDC17, TXNIP, TXNRD1, UPP1, USP9X, VAMP3, VASP, VCAN, VIM, VPS36, WARS1, ZFAND2A, ZFAND5, ZNF331, ZSWIM6
Column: Supplementary_Data2.xlsx-P21120201_clusterMacrophages5_d-gene_id

Genes (581): A2M, ABI3, ABRACL, ABRAXAS1, ACP3, ACP5, ACSL1, ADA2, ADM, AGTRAP, AIF1, AKAP9, AKR1B1, ALAS1, ALCAM, ALDH1A1, ALOX5AP, ANP32A, ANPEP, AOAH, AP1S2, APAF1, APOBEC3A, APOC1, APOE, APOL6, APRT, AREG, ARHGAP9, ARHGDIB, ARID5B, ARL4A, ARLN, ASAH1, ASGR2, ATF3, ATF7IP, ATG3, ATOX1, ATP1A1, ATP5F1A, ATP5IF1, ATP5MC2, B3GNT2, B3GNT5, BAG1, BAG3, BASP1, BAZ2B, BCAP31, BCL2, BCL2A1, BHLHE41, BLVRA, BRD2, BST1, BST2, C19orf38, C1QA, C1QB, C1QC, C2, C3, C3AR1, C5AR1, CA2, CACYBP, CALCOCO2, CAPG, CAPN2, CARD16, CCL13, CCL17, CCL18, CCL2, CCL3, CCL3L1, CCL4, CCL4L2, CCND1, CCNL1, CCR2, CCR5, CD14, CD180, CD1C, CD1D, CD2, CD276, CD302, CD36, CD4, CD48, CD59, CD63, CD69, CD83, CD9, CDA, CDKN1A, CEACAM4, CFP, CH25H, CHI3L1, CHIT1, CHRAC1, CITED2, CLDN1, CLEC10A, CLEC12A, CLEC4E, CLEC7A, CLK1, CMIP, CMPK2, CNBP, CNDP2, COTL1, COXFA4L3, CPM, CPPED1, CPT2, CPVL, CREG1, CRTAP, CRYAB, CRYBG1, CSF1, CSF1R, CSF3R, CST3, CST6, CSTA, CSTB, CTSB, CTSD, CTSH, CTSK, CTSL, CTSZ, CWC27, CX3CR1, CXCL10, CXCL16, CXCL2, CXCL3, CXCL8, CYBB, CYP27A1, CYTIP, DAB2, DCPH1, DCXR, DDAH2, DDIT3, DDX60, DDX60L, DNAJA1, DNAJA4, DNAJB1, DNAJB4, DNAJC8, DNM1L, DOCK4, DOCK8, DOK2, DPYD, DRAM1, DTX3L, DUSP1, DUSP6, DYNLT1, EGR1, EGR2, EIF2AK2, EIF3F, EIF3M, EIF4A3, EIF4EBP1, ELK3, EMP1, ENO1, EPB41L2, EPHX1, EPSTI1, ERP29, F13A1, FABP3, FABP5, FBXL5, FCER1A, FCGBP, FCGR2A, FCGR3A, FCN1, FES, FGL2, FILIP1L, FKBP5, FMNL2, FN1, FNIP2, FOLR2, FOSB, FPR1, FRMD4A, FTH1, FTL, FUCA1, G0S2, GADD45A, GADD45B, GADD45G, GAPDH, GAPT, GCA, GCHFR, GDF15, GIMAP1, GIMAP4, GIMAP7, GLIPR1, GLRX, GLUL, GM2A, GNAI2, GNB4, GOLGA2, GPNMB, GPR34, GRSF1, GSTK1, GSTP1, H1-3, H1-4, H2AZ2, HACD4, HAUS1, HBEGF, HCAR2, HCAR3, HCST, HELZ2, HERPUD1, HIF1A, HIGD2A, HLA-DOA, HLA-DQA2, HLA-DRB5, HMOX1, HNRNPA1, HPGDS, HRH2, HSP90AA1, HSP90AB1, HSPA1A, HSPA1B, HSPA6, HSPA8, HSPB1, HSPD1, HSPE1, HSPH1, HTRA1, HTRA4, ICAM1, IER2, IER3, IER5, IFI16, IFI35, IFI44, IFI44L, IFI6, IFIH1, IFIT1, IFIT3, IFITM2, IFITM3, IFNAR2, IFRD1, IGFBP7, IKZF1, IL10RA, IL17RA, IL1B, IL1RN, IL27RA, IRF7, ISCU, ISG15, ISOC2, ITGA5, ITGAM, JAML, JUN, JUND, JUP, KCNE3, KCNMA1, KLF2, KLF4, KLF6, LAMP1, LAMTOR2, LAP3, LDHA, LGALS2, LGALS3, LGMN, LHFPL2, LILRB4, LIMD2, LIPA, LITAF, LPL, LST1, LY6E, LYAR, LYZ, MAP3K1, MARCKS, MARCO, MAX, MBNL2, MDM2, MGLL, MGST3, MIF4GD, MKRN1, MLEC, MMP14, MMP9, MNDA, MPC2, MPEG1, MRC1, MRPL18, MRPL28, MRPS34, MS4A6A, MS4A7, MSR1, MSRB1, MT-CO3, MT-CYB, MT-ND2, MT-ND3, MT-ND4, MT1G, MX1, MX2, MXD1, MYADM, MYCBP2, MYD88, MYO1G, NAAA, NAGK, NCEH1, NCF2, NDUFB10, NEXN, NFKBIA, NFKBIZ, NINJ1, NPL, NR4A1, NR4A2, NR4A3, NRG1, NRGN, NRP1, NRP2, NUDT16, NUPR1, OAS1, OAS2, OAS3, OGFRL1, OLFML3, OSM, OTUD1, OTULINL, OXR1, P2RX7, P2RY13, P2RY6, P3H2, PABPC1, PAIP2, PARP14, PARP9, PDHB, PDK4, PDLIM2, PECAM1, PELI1, PHACTR1, PHACTR2, PHLDA1, PID1, PKIB, PKM, PLA2G7, PLAC8, PLAU, PLAUR, PLBD1, PLD3, PLD4, PLEK, PLIN2, PLK2, PLSCR1, PLTP, PMAIP1, POLR1F, PPA1, PPARG, PPP1R15A, PPP1R15B, PPT1, PRCP, PRDX1, PRKCB, PRR13, PSMB6, PSMB8, PSMB9, PTAFR, PTGER4, PTGS2, PTMS, PTPRE, PYCARD, RAB42, RABGAP1L, RACK1, RARA, RASGEF1B, RGCC, RGS1, RGS16, RGS18, RIGI, RIPK2, RMDN3, RNASE1, RNASE2, RNASE6, RNF130, RNF181, RNF213, RNF7, RPL18A, RPL21, RPL29, RPS13, RPS27L, RPS9, S100A10, S100A4, S100A8, S100A9, S100B, SAMD9, SAMD9L, SAMHD1, SAT1, SAT2, SCAND1, SCARB2, SCD, SCPEP1, SDS, SECTM1, SELENOP, SELL, SERP1, SERPINA1, SETX, SGK1, SGPP1, SH3BGRL3, SH3KBP1, SHISA5, SIGLEC1, SIRPB1, SLAMF7, SLC15A3, SLC16A3, SLC20A1, SLC3A2, SLC40A1, SLCO2B1, SLFN5, SMCHD1, SNX10, SNX20, SOAT1, SOCS3, SOD2, SORL1, SOX4, SP110, SPARC, SPECC1, SPP1, SPRED1, SPTLC2, SQSTM1, SRGN, SRP9, SSR2, STAB1, STAT1, STAT2, STK17B, STMN1, STX10, STXBP2, SUCNR1, SULT1A1, SUPT4H1, TBC1D2, TCP1, TES, TET2, TFRC, TGFBI, TGM2, THBD, THBS1, TIPARP, TKT, TLN1, TMEM123, TMEM176A, TMEM176B, TMEM70, TMSB10, TNF, TNFAIP3, TNFSF10, TNFSF13B, TPMT, TRA2B, TRABD, TREM2, TRIB1, TRIM22, TSC22D1, TSPO, TUBA1C, TXN, TXNIP, TXNRD1, TYMP, UBB, UBC, UBE2D1, UBE2L6, UGCG, UQCRFS1, UQCRQ, USP53, VAT1, VCAN, VMO1, VSIR, WAS, XAF1, XRN2, ZBTB10, ZC3HAV1, ZDHHC20, ZFAND2A, ZFYVE16, ZMYM4, ZNF467
Column: Supplementary_Data2.xlsx-P21120201_clusterMacrophages6_d-gene_id

Paper: PMC12149705 (part 1 of 2)
